Paper: PMC12142724
Source: Rummagene, which extracts columns of genes from supplementary tables. Genes are given as human symbols even where the study used another organism, and not in the table's order.

Column: MEN-25-e13823-s001.xlsx-S11_DMR_genes_female_vs_male-Unnamed_15
Genes (13): ASPHD2 CCDC174 CSPP1 CTNNAL1 DLG2 EVA1B GTF2H2 MICOS10 P2RY1 PCDHGA8 PPP1R2 TAF13 TBX2
